Paper: PMC4372368
Gene lists read by software from the paper's tables and supplementary files (Rummagene). Names were converted to human gene symbols, whatever the organism studied; row order is not kept.

Column: pone.0120879.s004.doc-0-Gene
Caption: HK1/2/3, LDHC, SLC1A3, PCK1, G6PC, ALDOB, and two genes (LDHD, G6PC3) presented inconclusive results (**S1 Table**)  Transcriptomics data for EndoC-βH1 and INS-1 832/13 cells.Check marks indicate the gene was expressed in the cells and an X that it was not detected in the array.(DOC)  Click here for additional data file
Genes (35): AACS, ALDOB, G6PC1, G6PC2, G6PC3, GCK, GOT1, GOT2, GPD1, GPD2, H6PD, LDHA, LDHB, LDHC, LDHD, MDH1, MDH2, OXCT1, PC, PCK1, PCK2, PDHA1, PDHB, PGD, SLC16A1, SLC1A3, SLC25A11, SLC25A12, SLC2A1, SLC2A2, SLC2A4, TALDO1, TFAM, TFB1M, TFB2M
